Source: Rummagene, which extracts columns of genes from supplementary tables. Genes are given as human symbols even where the study used another organism, and not in the table's order.

Genes (23): SRSF2, HNRNPH3, PPIA, HNRNPA2B1, IMP3, PNISR, HNRNPUL2, HNRNPA0, LSM14A, HNRNPA1, SRSF6, GUSB, HNRNPD, SF3B1, LSM2, SRSF7, SRSF1, SRSF3, TRA2B, AKAP17A, IDH3B, HNRNPM, HNRNPK
Column: 10522_2019_9819_MOESM1_ESM.docx-0-Target
Caption: Supplementary material 1 (DOCX 48 kb)

Genes (20): AKAP17A, SRSF1, HNRNPK, SRSF6, HNRNPA2B1, PNISR, HNRNPA0, LSM14A, HNRNPA1, SRSF2, HNRNPD, HNRNPH3, SRSF3, TRA2B, HNRNPUL2, LSM2, SRSF7, HNRNPM, IMP3, SF3B1
Column: 10522_2019_9819_MOESM1_ESM.docx-1-DECLINE_IN_MMSE_TEST_SCORE_n_296_1; 10522_2019_9819_MOESM1_ESM.docx-3-; 10522_2019_9819_MOESM1_ESM.docx-9-DECLINE_IN_MEAN_HAND-GRIP_STRENGTH_n_285_1
Caption: Supplementary material 1 (DOCX 48 kb)

Paper: PMC6733819
